Paper: PMC7597396 (part 1 of 2)
Gene lists read by software from the paper's tables and supplementary files (Rummagene). Names were converted to human gene symbols, whatever the organism studied; row order is not kept.

Column: Table_4.XLSX-Table_S4-Unnamed_1
Caption: > 0.5 but a negative expression correlation with ACE2 in males (r < 0) (**Supplementary Table 4**)  77 genes showing a significant positive expression correlation with ACE2 in females (Pearson correlation coefficient, r > 0.5) but a negative expression correlation with ACE2 in males (r < 0)  Click here for additional data file
Genes (68): ACTL8, ADAM2, ANHX, BRDT, C16orf90, C1orf167, C2orf78, C3orf22, CALR3, CBY2, CCDC172, CCDC70, COX7B2, DAZL, DCAF4L2, DMRTC2, DPPA2, FAM9A, FBXO47, FOXR1, FOXR2, FTHL17, GAGE1, GK2, GOLGA6L2, H2AP, HDGFL1, LUZP4, LYPD4, LYZL1, MAGEA1, MAGEA3, MAGEA6, MAGEB16, MAGEB3, MAGEC1, MPC1L, PAGE3, PAPOLB, PASD1, PPP1R2B, PPP3R2, PRDM9, PRR20G, RAD21L1, SIGLECL1, SLC25A31, SMC1B, SPANXD, SPATA31D1, SPEM2, SPEM3, TBC1D21, TCP11, TEX13C, TEX19, TEX44, TLE7, TMCO2, TMCO5A, TMEM202, TOPAZ1, TRPC5OS, TSGA13, TSPYL6, UBQLN3, XAGE5, ZNRF4

Column: Table_3.XLSX-Table_S3-Unnamed_1
Caption: We found 2,98**3**  The list of genes showing a significant expression correlation with ACE2 in male pan-tissue  Click here for additional data file
Genes (539): A2M, ABCA6, ABHD11, ABHD15, ABLIM1, ABO, ACAA2, ACACB, ACADS, ACADVL, ACE, ACO1, ACOT11, ACSF2, ACSL5, ACSS2, ACVRL1, ACY1, ADAMDEC1, ADAMTS15, ADAMTS4, ADCY4, ADCY6, ADGRF1, ADGRF5, ADGRL4, ADH1B, ADH1C, ADIPOQ, AFAP1L1, AFDN, AGMO, AGPAT2, AIFM1, AIFM2, AKR1C1, AKR1C2, AKR1C3, ALPI, AMN, ANGPT4, ANKEF1, ANKRD40CL, ANKRD53, ANKS4B, ANO2, AOC1, APOB, APOBEC1, APOL4, APOL6, AQP7, ARHGEF15, ARHGEF16, ARSD, ASAH1, ASPG, ASS1, ATOH1, ATP1A1, ATP5MC3, AVPR2, B4GALNT2, BAIAP2L1, BCAM, BCL6B, BDKRB2, BMP2, BTNL3, BTNL9, C11orf86, C17orf78, C1QTNF1, C3, C3orf85, C6, C7, CA4, CALCRL, CARD10, CAV2, CAVIN2, CCDC68, CCL14, CCL15, CCL21, CCL8, CD209, CD300LG, CD34, CD36, CD93, CDC42EP5, CDH16, CDH17, CDH5, CDHR5, CDX1, CDX2, CEACAM1, CEACAM18, CEACAM20, CES2, CFD, CFI, CHCHD10, CIDEA, CIDEC, CILP, CISD3, CISH, CLCA1, CLDN23, CLDN3, CLDN7, CLEC14A, CLIC5, CLRN3, CMTM8, COL15A1, COL4A1, COLEC11, COMTD1, COX4I2, CPAMD8, CRACR2B, CRLS1, CYGB, CYP4B1, CYYR1, DECR1, DEFA6, DEFB131A, DGAT1, DHRS11, DHRS3, DIPK2B, DLL1, DNAJC22, DNASE1L3, DOCK6, DPT, DSC2, DSG2, EBF2, EBF3, ECH1, ECHDC3, ECHS1, ECI1, ECSCR, EDNRB, EFNA1, EFNB1, EGFL7, EHD4, EHHADH, EMCN, EMP1, ENG, ENPEP, EPAS1, EPB41L4A, EPB41L4B, EPHA2, EPHB4, EPS8L3, ERICH4, ESAM, ESRRA, ETFA, ETFDH, EXOC3L1, EXOC3L2, F11R, F2RL3, F8, FABP2, FAM110D, FAM151A, FAM162B, FAM241A, FCGBP, FCN3, FGD5, FGF10, FHL2, FITM2, FLT1, FLT4, FMO2, FNBP1L, FRMD3, FUT6, FZD4, FZD5, GABRE, GATA6, GBA3, GCNT3, GFPT1, GGT5, GHR, GIMAP6, GIMAP7, GIMAP8, GIPC2, GIPR, GJA4, GJA5, GLOD5, GLYCTK, GNAT3, GOLGA8M, GPA33, GPAT3, GPBAR1, GPD1L, GPR4, GPRC5A, GPT, GPX3, GSN, GSTK1, GUCA2A, GUCA2B, GUCY2C, HACL2, HADH, HCAR1, HEBP2, HGD, HHLA2, HOOK2, HOXB9, HSD17B4, HSPA12B, HTRA3, HYAL2, ICA1, ID1, IFI27, IGF1, IGFBP4, IGFBP5, IL15RA, ISX, ITGA6, IYD, JUP, KCNJ8, KCNQ1, KDR, KIAA1217, KIF26A, KLB, KLHL31, KRT18, KRT20, KRT8, LAMA2, LAMB1, LCN10, LCN6, LDB2, LDHD, LGALS12, LGALS3BP, LGALS4, LGMN, LILRB5, LIPE, LNX1, LPIN3, LPL, LRATD2, LRP5, LRRC10, LRRC19, LUM, LXN, LYVE1, MALL, MAOA, MARVELD3, MATN2, MCCC2, MECOM, MEOX1, MEP1A, MEP1B, MGAT4B, MGST1, MGST2, MGST3, MISP, MLEC, MLPH, MLYCD, MMP15, MMP19, MMRN1, MMRN2, MOCS1, MOGAT2, MOGAT3, MPST, MPZL2, MRAP, MRC1, MS4A10, MTARC1, MTARC2, MUC13, MUC17, MUC2, MUC20, MUC3A, MYCT1, MYMX, MYO15B, MYO1C, MYO5C, MYO7B, MYZAP, NECTIN2, NEURL1B, NHERF2, NHERF4, NID1, NOS3, NOSTRIN, NOTCH4, NPR1, NR1H3, NR5A2, NRARP, NRP1, NSDHL, NUDT8, OPLAH, PALMD, PAPSS2, PARM1, PAX8, PCCA, PCDH1, PCK1, PCSK5, PDGFB, PDHA1, PDK4, PDLIM1, PECAM1, PEX11A, PGCKA1, PIK3R3, PKD1L2, PKHD1L1, PKN3, PKP2, PLA2G12B, PLA2G2A, PLEKHA7, PLEKHG6, PLIN1, PLIN4, PLPP1, PLS1, PLVAP, PNPLA2, PODN, PODXL, PPARA, PPARG, PPIC, PPP1R13B, PPP1R14D, PRELID2, PRR15, PRR15L, PRXL2A, PTGR1, PTPRB, PXDNL, PYY, RAB17, RAI2, RAMP2, RAMP3, RAPGEF3, RARRES1, RASEF, RASIP1, RBM47, RBP2, RBP7, RD3L, RDH5, REG4, REP15, RETNLB, RETSAT, RGL3, RILP, RIPK3, RIPOR3, RNF207, ROBO4, RPH3AL, RREB1, RXFP4, SBK3, SCARA5, SCARF1, SCNN1B, SELENOP, SELP, SEMA3G, SERPINF1, SGK1, SH3BGRL2, SH3D19, SHE, SHMT1, SHROOM4, SI, SIAE, SIGLEC1, SLC10A2, SLC12A7, SLC13A1, SLC16A12, SLC17A4, SLC19A3, SLC23A3, SLC25A10, SLC26A3, SLC29A2, SLC35C1, SLC35D2, SLC39A14, SLC39A4, SLC52A3, SLC5A1, SLC5A12, SLC5A4, SLC67A1, SLC6A19, SLCO2A1, SMAD6, SMIM3, SMIM31, SMPDL3B, SOCS2, SOX17, SOX18, SPAAR, SPINK4, SPR, SPRY1, SRPX, SRPX2, SSUH2, ST3GAL1, ST6GALNAC1, STAB1, STARD8, STBD1, STEAP4, STPG3, SULT1A2, SYNE2, TBX10, TBX3, TCF15, TCIM, TCN2, TDRD10, TEAD2, TEK, TFF3, TFPI, TIE1, TIMP3, TIMP4, TINAG, TINAGL1, TLCD2, TLR3, TM4SF1, TM4SF18, TM4SF20, TMC4, TMEM139, TMEM176B, TMEM253, TMEM255B, TMEM37, TMEM53, TMEM88, TMIGD1, TMPRSS2, TNFRSF11A, TP53I13, TP53I3, TPO, TRARG1, TREH, TRIM31, TRIM40, TRPM4, TRPM5, TSKU, TSPAN1, TSPAN12, TSPAN13, TSPAN6, TST, TTC38, TUBAL3, UGT1A10, UGT1A5, UGT1A8, UGT2A3, URAD, USHBP1, VEGFA, VIL1, VSIG10, VSIG4, VWF, WNT11, XPNPEP2, YBX2, ZBED3, ZBTB42, ZG16, ZNF366

Column: Table_3.XLSX-Table_S3-Unnamed_7
Caption: We found 2,98**3**  The list of genes showing a significant expression correlation with ACE2 in male pan-tissue  Click here for additional data file
Genes (90): ADCY2, AK5, ANKRD34A, APC2, ARPP21, ASPHD2, ATP2B2, BASP1, BCAN, BEND6, CACNB1, CACNG7, CACNG8, CCM2, CCSAP, CDH4, CDKN2D, CEND1, CNIH2, COL11A1, CYFIP2, DPF1, EPHB1, FABP7, FCHO1, FKBP8, FSD1, FXYD7, GAD1, GDF1, GLT1D1, GPR19, GRIA2, GRIA3, INA, JAKMIP2, KIAA0319, KIAA0513, KIAA0930, KIAA1549L, KIF3C, LGI1, LRRN1, MAP6D1, MAST1, MBP, MCF2L2, MEGF10, MFAP3L, MLC1, NKAIN1, NLGN3, NRIP3, NUDT11, OLIG1, OMG, PAQR6, PDZD4, PLPP4, PLPPR2, POU3F3, PPP2R2B, PRR7, PRRT3, PSD2, PTPRN, RAB39B, RGS7, RPH3A, RUNDC3A, SEMA7A, SEPTIN3, SFXN5, SGTB, SHISA7, SIPA1L1, SLC1A4, SLC6A17, SMIM29, SMIM45, SMOX, SRPK2, SV2A, TLCD3B, TMCC2, TMEM130, TMEM271, TNK2, TRIM46, TUBB4A

Column: Table_2.XLSX-Table_S2-Unnamed_1
Caption: negative expression correlation with ACE2 in female (or male) pan-tissue, respectively (|r| > 0.3) (**Supplementary Tables 2**)  The list of genes showing a significant expression correlation with ACE2 in female pan-tissue  Click here for additional data file
Genes (2337): AADACL4, AANAT, ABCA10, ABCA8, ABCB11, ABCC12, ABCD1, ABHD1, ABO, ACAA2, ACACB, ACAD10, ACADS, ACADVL, ACE, ACER2, ACKR5, ACO1, ACOT4, ACOX2, ACOXL, ACP4, ACR, ACRBP, ACRV1, ACSBG2, ACSL5, ACSM1, ACSM3, ACSM4, ACSS2, ACTL10, ACTL6A, ACTL7A, ACTL7B, ACTL8, ACTL9, ACTMAP, ACTRT1, ACTRT2, ACTRT3, ADAD1, ADAD2, ADAM18, ADAM2, ADAM20, ADAM21, ADAM29, ADAM30, ADAM32, ADAM7, ADAMTS15, ADAMTS20, ADAMTS3, ADCY10, ADCY4, ADGB, ADGRD1, ADGRF1, ADGRF5, ADGRG2, ADGRL4, ADIG, ADIPOQ, AFAP1L1, AFG1L, AGAP5, AGBL2, AGBL3, AGBL5, AGMO, AGPAT2, AHCY, AIFM1, AIFM2, AK8, AK9, AKAP1, AKAP13, AKAP14, AKAP3, AKAP4, AKNAD1, AKR1C3, AKR1E2, ALDH1A2, ALKBH7, ALLC, ALMS1, ALPI, AMELX, AMELY, AMHR2, AMMECR1L, AMN, ANGPT4, ANHX, ANKAR, ANKEF1, ANKMY1, ANKRD18A, ANKRD20A1, ANKRD30BL, ANKRD31, ANKRD53, ANKRD60, ANKRD61, ANKRD62, ANKRD7, ANO2, ANTXRL, ANXA13, AOC1, AOX1, APOA1, APOBEC1, APOBEC4, APOL5, AQP7, AREG, ARGFX, ARHGAP28, ARHGEF15, ARL13A, ARL4A, ARMC12, ARMC2, ARMC3, ARMH2, ARMS2, ARRDC5, ARSA, ART5, ASAP2, ASB17, ASB9, ASPG, ASS1, ASXL3, ASZ1, ATF7IP2, ATG4D, ATP1A4, ATP23, ATP7B, ATP8B3, ATPAF2, ATRAID, ATRIP, ATXN3L, AUNIP, AURKC, AXDND1, B4GALT1, BAG5, BAIAP2L1, BANF2, BBOF1, BBS12, BCL2L14, BCL2L2-PABPN1, BCL6B, BEND2, BEND3, BEND7, BHLHE23, BMP15, BNIP5, BOD1L2, BOLL, BPIFA2, BPIFA3, BPIFB3, BRDT, BSG, BTBD18, BTD, BTG4, BTNL3, BTNL8, BTNL9, BUD23, C10orf120, C10orf53, C10orf62, C10orf67, C11orf42, C11orf65, C11orf86, C11orf91, C12orf42, C12orf60, C12orf71, C13orf42, C13orf46, C14orf180, C14orf39, C16orf78, C16orf82, C16orf90, C16orf95, C16orf96, C17orf78, C18orf54, C18orf63, C19orf18, C19orf67, C19orf84, C1GALT1C1L, C1QL4, C1orf105, C1orf141, C1orf146, C1orf167, C1orf185, C1orf56, C1orf94, C20orf141, C20orf144, C20orf173, C22orf23, C22orf31, C22orf42, C2orf78, C2orf92, C3orf22, C4orf17, C4orf36, C4orf51, C5orf47, C5orf52, C5orf58, C5orf63, C6, C6orf163, C7, C7orf33, C8orf48, C8orf74, C8orf88, C8orf89, C9orf153, C9orf43, C9orf57, CABLES2, CABP2, CABS1, CABYR, CACNA2D4, CAGE1, CALCOCO2, CALR3, CAPN11, CAPZA3, CARD10, CATIP, CATSPER1, CATSPER3, CATSPER4, CATSPERB, CATSPERD, CATSPERE, CATSPERG, CATSPERH, CATSPERT, CATSPERZ, CBLB, CBLL2, CBX2, CBY2, CBY3, CCDC110, CCDC116, CCDC121, CCDC122, CCDC126, CCDC141, CCDC150, CCDC158, CCDC166, CCDC169, CCDC170, CCDC172, CCDC178, CCDC179, CCDC18, CCDC182, CCDC183, CCDC185, CCDC187, CCDC188, CCDC192, CCDC196, CCDC197, CCDC200, CCDC27, CCDC33, CCDC38, CCDC42, CCDC54, CCDC60, CCDC62, CCDC63, CCDC68, CCDC7, CCDC70, CCDC73, CCDC83, CCDC87, CCDC89, CCDC91, CCER1, CCHCR1, CCIN, CCL14, CCL21, CCNB3, CCNYL1, CCSER1, CCT6B, CCT8L2, CD163L1, CD1D, CD200R1L, CD209, CD300LG, CD320, CD34, CD36, CDC14A, CDC14C, CDC20B, CDC25C, CDC42EP5, CDC45, CDCA2, CDH16, CDH5, CDHR2, CDKL4, CDNF, CDRT15, CDRT15L2, CDX1, CDY2A, CEACAM20, CENPU, CEP112, CEP152, CEP295NL, CEP70, CEP76, CEP83, CETN1, CETN3, CFAP100, CFAP107, CFAP141, CFAP161, CFAP184, CFAP206, CFAP20DC, CFAP210, CFAP221, CFAP251, CFAP299, CFAP300, CFAP43, CFAP53, CFAP54, CFAP57, CFAP58, CFAP65, CFAP77, CFAP92, CFAP97D1, CFAP99, CFD, CFI, CGB1, CGB2, CHAC2, CHCHD5, CHCT1, CHPT1, CHRFAM7A, CHRNA7, CHRNB4, CHST13, CIAPIN1, CIB1, CIB3, CIB4, CIDEC, CILP, CILP2, CIMAP1A, CIMAP1C, CIMAP1D, CIMAP2, CIMIP1, CIMIP2A, CIMIP2C, CIMIP4, CIMIP6, CIMIP7, CLCNKA, CLCNKB, CLDN15, CLDN34, CLDN7, CLDND2, CLEC12B, CLEC14A, CLEC18C, CLIC5, CLMN, CLPB, CMTM2, CMTR2, CNBD1, CNBD2, CNGA2, CNGB3, CNOT11, CNTD1, COA8, COIL, COL15A1, COL25A1, COLEC11, COQ6, COX10, COX4I2, COX6B2, COX7A2, COX7B2, COX8C, CPA5, CPAMD8, CPAP, CPHXL, CPSF4L, CPT1B, CPT2, CPTP, CPVL, CPXCR1, CPXM1, CRACD, CRADD, CRAT, CREM, CRISP1, CRISP2, CRLS1, CRY1, CRYBA4, CRYBG3, CRYGB, CRYGC, CSAG3, CSH2, CSNK1A1L, CST8, CST9L, CSTL1, CT45A1, CT45A10, CT45A3, CT45A5, CT47B1, CT55, CT83, CTAG2, CTAGE1, CTAGE15, CTAGE4, CTAGE6, CTAGE9, CTCFL, CTNS, CUBN, CXorf49B, CXorf58, CXorf66, CYB5D1, CYLC1, CYLC2, CYP20A1, CYP26C1, CYP2F1, CYYR1, DAW1, DAZ2, DAZAP1, DAZL, DBF4, DBX1, DCAF1, DCAF12L1, DCAF4L1, DCAF4L2, DCAF8L1, DCAF8L2, DCBLD1, DCDC1, DCDC2, DCDC2B, DCDC2C, DCST1, DCST2, DCUN1D1, DDC, DDI1, DDX20, DDX39A, DDX4, DDX43, DDX53, DECR1, DEFB119, DEFB121, DEFB123, DEFB124, DEFB125, DEFB126, DEFB134, DEPDC4, DESI2, DEUP1, DGAT1, DHH, DHRS7B, DHRS9, DHX16, DHX32, DIPK2B, DKKL1, DLEC1, DMBX1, DMC1, DMP1, DMRT1, DMRT3, DMRTB1, DMRTC2, DNAAF3, DNAAF4, DNAAF6, DNAAF8, DNAH12, DNAH14, DNAH3, DNAH6, DNAH8, DNAI2, DNAI3, DNAI4, DNAI7, DNAJB13, DNAJB7, DNAJB8, DNAJC4, DNAJC5B, DNAJC5G, DNASE1L3, DNHD1, DNPEP, DOCK6, DOLK, DOT1L, DPEP1, DPEP2NB, DPEP3, DPPA2, DPPA3, DPPA4, DPPA5, DPY19L2, DRC10, DRC11L, DRC12, DRC2, DRC3, DRC7, DRC9, DRG1, DRICH1, DSG2, DSN1, DUS3L, DUSP15, DUSP18, DUSP21, DUX4, DUXB, DYDC1, DYNC2I1, DYNC2I2, DYNLRB2, DYRK3, EBF3, EBLN1, ECHDC3, ECSCR, EDDM3A, EFCAB10, EFCAB13, EFCAB3, EFCAB5, EFCAB6, EFCAB8, EFCAB9, EFHB, EFNB1, EGFL7, EGFLAM, EHHADH, EIF4EBP3, EIF5AL1, ELOA2, ELP5, ELSPBP1, EMCN, ENAM, ENG, ENPEP, ENPP1, ENTHD1, ENTPD8, EPB41L4A, EPHA6, EPHB4, EPPIN, EPS8L3, EQTN, ERICH4, ERICH6, ERICH6B, ERVW-1, ESR2, ESX1, ETDA, ETDB, ETNK2, ETV2, EVX1, EVX2, EXD1, EXOC3L1, EXOC3L2, EYS, EZHIP, F11R, F2RL3, F8, FABP12, FABP4, FAH, FAM114A2, FAM151A, FAM162B, FAM163A, FAM170A, FAM170B, FAM186A, FAM186B, FAM187B, FAM194C, FAM209A, FAM209B, FAM20A, FAM217A, FAM221B, FAM222B, FAM228A, FAM229A, FAM236A, FAM236B, FAM236C, FAM236D, FAM241A, FAM24A, FAM3B, FAM47A, FAM47B, FAM47C, FAM50B, FAM53A, FAM81B, FAM9A, FAM9B, FAM9C, FANCC, FANCD2OS, FANCM, FANK1, FATE1, FBLN2, FBXL13, FBXO24, FBXO25, FBXO39, FBXO43, FBXO47, FBXW10, FBXW10B, FBXW5, FCGBP, FCN3, FER1L5, FER1L6, FGD4, FGD5, FGF10, FHAD1, FHL2, FHL5, FIGLA, FIMP1, FKBP6, FLACC1, FLT4, FLVCR2, FMC1, FMN1, FMR1NB, FNBP1L, FNDC11, FNDC7, FNDC8, FOXH1, FOXI3, FOXN4, FOXR1, FOXR2, FREY1, FRG2C, FRMD1, FRMD3, FSCB, FSCN3, FSHR, FSIP1, FSIP2, FSTL3, FTHL17, FTMT, FUT5, FYB2, FZD4, G0S2, GAB3, GABRE, GABRR3, GAGE1, GAGE12H, GAGE2B, GAGE2E, GALNTL5, GAPDHS, GARIN1A, GARIN1B, GARIN2, GARIN3, GARIN4, GARIN5B, GARIN6, GATA4, GATA5, GATA6, GBX1, GCM2, GCNT3, GDF9, GDPD4, GEMIN4, GEN1, GFY, GGN, GGTLC1, GGTLC2, GIP, GJA10, GJA3, GJA4, GJA5, GJA8, GJA9, GK2, GK3, GKAP1, GLB1L, GLIPR1L1, GLIPR1L2, GLOD5, GLRX2, GLT6D1, GLUD2, GLYCTK, GMCL2, GML, GNAT1, GNAT3, GNGT1, GOLGA4, GOLGA6A, GOLGA6B, GOLGA6C, GOLGA6D, GOLGA6L1, GOLGA6L10, GOLGA6L2, GOLGA6L22, GOLGA6L4, GOLGA6L6, GOLGA6L7, GOLGA8F, GOLGA8G, GOLGA8H, GOLGA8J, GOLGA8K, GOLGA8M, GOLGA8O, GOLGA8Q, GOLGA8R, GOLGA8S, GOLGA8T, GOT1L1, GPA33, GPAT2, GPAT3, GPBAR1, GPR135, GPR156, GPR18, GPR31, GPR39, GPX3, GPX4, GPX5, GPX6, GRB14, GREB1L, GRK1, GRXCR1, GRXCR2, GSC2, GSG1, GSG1L2, GSTA1, GSTA2, GSTA5, GSTK1, GSTT4, GTF2A1L, GTF2A2, GTPBP8, GTSF1, GTSF1L, GUCY2D, GUCY2F, H1-6, H1-7, H1-8, H2AB1, H2AC1, H2AC11, H2AC12, H2AJ, H2AP, H2BC1, H2BC3, H2BW1, H2BW2, H3-4, H3-5, H3C1, HACL2, HADH, HARBI1, HASPIN, HAVCR1, HCAR1, HCN4, HDGFL1, HEATR4, HEATR9, HEG1, HEMGN, HEPACAM2, HERC5, HES3, HEYL, HFM1, HHIPL2, HHLA2, HIC2, HIGD1C, HIGD2B, HMGB4, HMGCS2, HMHB1, HMOX2, HNF4G, HOATZ, HOMEZ, HOOK2, HORMAD1, HORMAD2, HOXB1, HOXB3, HOXB8, HOXD1, HOXD3, HOXD8, HROB, HSD17B3, HSF1, HSF2BP, HSF5, HSFX3, HSFX4, HSPA12B, HSPA1L, HSPB9, HTR3E, HTRA3, HUS1B, HYAL2, HYDIN, IBA57, ICA1, IDH1, IDO2, IFI27, IFI27L1, IFT122, IFT57, IFT70A, IFT74, IFT88, IGF1, IGF2BP1, IGF2BP2, IGFBP2, IGLL1, IGSF23, IHO1, IL13, IL15RA, IL17F, IL1A, IL21, IL23A, IL23R, IL25, IL3, IL31, IL4I1, IL5, INCA1, INHA, INHBB, INO80C, INSL3, INSL6, INSRR, INTS6, IPO11, IPO4, IQCF1, IQCF2, IQCF3, IQCF5, IQCF6, IQCH, IQCK, IQCM, IQCN, IQGAP2, IQUB, IRGC, IRGM, ISYNA1, ITGA6, ITGA9, ITPRIPL1, IZUMO1, IZUMO2, IZUMO3, JADE3, JHY, KASH5, KATNA1, KCNA10, KCNK13, KCNMB3, KCNQ1, KCNU1, KCNV2, KCTD19, KDM4D, KDM4E, KDR, KEL, KIAA1210, KIAA1217, KIF17, KIF18A, KIF24, KIF26A, KIF27, KIF2B, KIF2C, KIF4B, KIF9, KIFC3, KLB, KLF11, KLF17, KLF18, KLHL10, KLHL11, KLHL15, KLHL36, KLK15, KNL1, KNSTRN, KNTC1, KRABD1, KRT18, KRT8, KRTAP19-8, KRTAP20-4, KRTAP21-2, KRTAP6-3, KRTCAP2, L1TD1, LACTB2, LACTBL1, LALBA, LAMA1, LAMA2, LAMB1, LAPTM4A, LARP1B, LATS2, LCA5L, LCN10, LCN6, LCT, LDHAL6A, LDHAL6B, LDHC, LEKR1, LELP1, LEMD1, LETM1, LGALS3BP, LHX6, LHX9, LIAT1, LILRB5, LIN28A, LIN28B, LIPE, LIPJ, LIPT2, LITAFD, LMNTD1, LMNTD2, LNX1, LNX2, LOC101059915, LOC102724197, LOC102725191, LOC112267897, LOXHD1, LPIN3, LRGUK, LRIT1, LRR1, LRRC1, LRRC18, LRRC27, LRRC36, LRRC3C, LRRC46, LRRC52, LRRC69, LRRC71, LRRC72, LRRC74A, LRRC9, LRRD1, LRRIQ1, LRRIQ3, LRRIQ4, LRTM3, LRWD1, LSR, LUZP4, LVRN, LY6K, LY6L, LYAR, LYLDT1, LYPD4, LYPLA1, LYZL1, LYZL2, LYZL4, LYZL6, M1AP, MAEL, MAGEA1, MAGEA10, MAGEA11, MAGEA12, MAGEA2, MAGEA2B, MAGEA3, MAGEA4, MAGEA6, MAGEA8, MAGEA9, MAGEA9B, MAGEB1, MAGEB10, MAGEB16, MAGEB17, MAGEB18, MAGEB2, MAGEB3, MAGEB4, MAGEB5, MAGEB6, MAGEC1, MAGEC2, MAJIN, MAK, MALRD1, MAOA, MAP10, MAP3K19, MAP7D3, MARVELD3, MATN2, MBD3L1, MBD3L2B, MBD3L3, MBNL3, MCRIP2, MDC1, MED26, MEI1, MEI4, MEIG1, MEIKIN, MEIOB, MEIOC, MEIOSIN, MEP1A, MEP1B, MEX3B, MEX3C, MEX3D, MFSD11, MFSD6L, MGAT2, MGAT4D, MGST2, MIA2, MIEF1, MINDY1, MIP, MISFA, MLEC, MLF1, MLPH, MLXIPL, MLYCD, MMEL1, MMP11, MMP15, MMP20, MMRN1, MMRN2, MNS1, MORC1, MORN2, MOS, MOV10L1, MPC1L, MPL, MPST, MRC1, MRGBP, MRGPRG, MROH2A, MROH2B, MROH5, MROH7, MROH8, MROH9, MRPL39, MRPS15, MRRF, MS4A10, MS4A13, MS4A14, MS4A18, MS4A5, MS4A6E, MSH5, MT1HL1, MTFR1, MTIF3, MTNR1A, MTNR1B, MTPAP, MTTP, MTX1, MUC16, MUC17, MUC19, MUC2, MUC20, MUC3A, MYCBPAP, MYL4, MYLK3, MYMX, MYO15B, MYO1A, MYO1H, MYO3A, MYO5B, MYO5C, MYO7A, MYO7B, MYZAP, NAA11, NAALADL1, NACA2, NANOG, NANOGNB, NANOS2, NBPF4, NBPF6, NCBP2L, NDNF, NDUFAF3, NEBL, NECAB3, NECTIN2, NECTIN3, NEK10, NEK2, NEK3, NEK5, NEUROG1, NFILZ, NHEJ1, NHERF4, NKAPL, NKX1-1, NKX2-4, NKX2-8, NLRP11, NLRP14, NLRP4, NLRP5, NLRP7, NMBR, NMUR2, NOAZFP, NOBOX, NOS3, NOSTRIN, NOTCH4, NOX5, NOXRED1, NPAP1, NPHS2, NPIPB2, NPIPB6, NPIPB8, NPIPB9, NPR1, NR0B1, NR1H3, NR2E3, NR6A1, NRARP, NSUN4, NT5C1B, NT5DC4, NTMT2, NTRK1, NUDCD1, NUP155, NUP210L, NUP214, NUP62CL, NUP88, NUTM1, NUTM2F, NUTM2G, NXF2, NXF2B, NXF3, NXPE1, NYX, OAZ3, OBP2B, OBSL1, ODAD1, ODAD2, ODAD4, ODF1, ODF2, ODF4, ONECUT1, ONECUT3, OOEP, OOSP2, OOSP4B, OPLAH, OPN5, OPRM1, OR10A7, OR10D3, OR10H1, OR10H4, OR10J1, OR11A1, OR11G2, OR11H7, OR13D1, OR13G1, OR14A16, OR14A2, OR14J1, OR14K1, OR1C1, OR1D2, OR1G1, OR2AK2, OR2B3, OR2C3, OR2F1, OR2F2, OR2H1, OR2J2, OR2J3, OR2T27, OR2T33, OR2W1, OR3A1, OR3A2, OR4A16, OR4D1, OR4E1, OR4K1, OR4M1, OR4N2, OR4N4, OR52D1, OR56A1, OR56A3, OR5AC2, OR5B21, OR5D18, OR5H14, OR5H6, OR5M8, OR5V1, OR6A2, OR6B1, OR6C2, OR6F1, OR6M1, OR6T1, OR7D4, OR7E24, OR8A1, OR8B12, OR8D1, OR8D2, OR8D4, OR8G1, OR8G5, OR9Q2, ORMDL2, ORMDL3, OSBPL10, OSCP1, OSR2, OTOA, OTOG, OTOP2, OTUD6A, OVCH1, OVOL3, OXCT2, OXNAD1, OXSM, P2RX3, P3R3URF, PABIR3, PABPC3, PACRGL, PAGE1, PAGE2, PAGE2B, PAGE3, PAGE5, PALMD, PANX3, PAOX, PAPOLB, PAQR9, PARM1, PARP12, PASD1, PATE2, PATE3, PATE4, PAX4, PBK, PCARE, PCDHA9, PCDHB2, PCDHB3, PCK1, PCK2, PCP2, PCSK4, PCSK5, PCTP, PCYT2, PDCL2, PDE6A, PDHA2, PDILT, PDXDC1, PDZD9, PEMT, PEX11A, PEX11G, PFN3, PFN4, PGAP6, PGBD2, PGBDF, PGK2, PGLYRP2, PHACTR2, PHF7, PHF8, PHKG2, PHOSPHO2, PHYKPL, PIH1D2, PIK3R3, PIWIL1, PIWIL2, PIWIL3, PJVK, PKD1L1, PKD1L3, PKD2L2, PKDCC, PKDREJ, PKHD1, PKHD1L1, PKN3, PKP2, PLA2G10, PLA2G12B, PLA2G2A, PLA2G5, PLA2G6, PLAAT5, PLAC1, PLAGL2, PLCZ1, PLEKHA7, PLEKHG1, PLEKHG4, PLEKHG6, PLEKHJ1, PLIN1, PLS1, PLSCR2, PLVAP, PMFBP1, PNMA6E, POC1A, PODN, POLG2, POM121L12, POM121L2, POMT2, PON3, POTEA, POTEB3, POTEC, POTED, POTEE, POTEF, POTEG, POTEH, POTEI, POTEM, POU2AF2, POU4F1, POU4F2, POU5F2, PP2D1, PPARG, PPEF1, PPIC, PPM1G, PPP1R13B, PPP1R16A, PPP1R1C, PPP1R2B, PPP1R2C, PPP1R36, PPP1R42, PPP3CC, PPP3R2, PPP4R3C, PRADC1, PRAME, PRAMEF1, PRAMEF11, PRAMEF14, PRAMEF19, PRAMEF2, PRAMEF20, PRAP1, PRB3, PRDM14, PRDM7, PRDM9, PRDX4, PRDX6, PRELID2, PRH1, PRH2, PRKACG, PRM1, PRM2, PRM3, PRMT9, PRND, PROCA1, PROK1, PROSER3, PRPH, PRPS1L1, PRR15, PRR15L, PRR19, PRR20G, PRR22, PRR23A, PRR23B, PRR23C, PRR23E, PRR30, PRSS21, PRSS36, PRSS37, PRSS38, PRSS41, PRSS48, PRSS54, PRSS55, PRSS58, PRTG, PRUNE1, PRXL2A, PSG3, PSG8, PSKH1, PSKH2, PSMA8, PSMB11, PSMG1, PSORS1C1, PTCHD3, PTPRM, PTX4, PWWP3B, PXDNL, PXT1, PZP, QRFPR, QRICH2, R3HDML, RAB3IL1, RAD17, RAD21L1, RAD51AP2, RAD9B, RAG1, RAG2, RAMP2, RAMP3, RANBP17, RASD1, RASIP1, RBKS, RBM41, RBM44, RBM46, RBM47, RBMXL2, RBMXL3, RBMY1A1, RBMY1E, RBMY1F, RBP7, RBPMS, RBPMS2, RCC1, RDH10, RDH5, RDH8, RDM1, REC114, REDIC1, REEP6, REG3G, REG4, REST, RETSAT, REXO5, RFESD, RFPL3, RFPL4A, RFPL4B, RFX1, RGPD1, RGPD2, RGPD3, RGPD4, RGS22, RGS3, RGSL1, RHOXF2, RHOXF2B, RIBC1, RIBC2, RIMBP3, RIMBP3B, RIMBP3C, RIPOR3, RLN3, RMDN2, RNASE1, RNASE11, RNASE12, RNASE9, RNF113B, RNF133, RNF138, RNF139, RNF148, RNF151, RNF17, RNF183, RNF212B, RNF32, RNFT1, RNLS, ROPN1, ROPN1B, ROPN1L, RPA4, RPGR, RPGRIP1, RPH3AL, RPL10L, RPP38, RPS4Y2, RREB1, RSPH10B, RSPH10B2, RSPH3, RSPH6A, RSPH9, RTL9, RTP2, RTRAF, RUVBL2, RXFP2, S1PR2, SACK1F, SAG, SAGE1, SALL4, SAMD13, SAMD15, SATL1, SAXO1, SAXO5, SAYSD1, SBK2, SBK3, SCAND3, SCGB1D4, SCGB2B2, SCIN, SCML1, SCML2, SCN10A, SCN4A, SCP2D1, SEL1L2, SELENOS, SELENOV, SENP1, SEPTIN12, SEPTIN14, SERPINA5, SERPINB6, SERPINF1, SERPINF2, SETD9, SFMBT1, SFR1, SGK1, SGO2, SH2D4B, SH2D6, SH2D7, SH3RF2, SHARPIN, SHBG, SHCBP1L, SHE, SHMT1, SHOC1, SI, SIAE, SIGLEC1, SIGLECL1, SIL1, SIRPD, SKOR2, SLC10A6, SLC12A7, SLC13A1, SLC13A4, SLC14A2, SLC16A12, SLC17A1, SLC22A14, SLC22A16, SLC25A10, SLC25A15, SLC25A2, SLC25A20, SLC25A21, SLC25A31, SLC25A35, SLC25A52, SLC2A14, SLC2A7, SLC30A8, SLC35C1, SLC35G3, SLC35G4, SLC35G6, SLC36A3, SLC38A7, SLC39A14, SLC39A4, SLC3A1, SLC49A3, SLC4A5, SLC51A, SLC51B, SLC52A3, SLC5A2, SLC5A4, SLC5A6, SLC67A1, SLC6A16, SLC6A19, SLC6A2, SLC7A6, SLC7A7, SLC9B1, SLC9C1, SLC9C2, SLCO2A1, SLCO6A1, SLFNL1, SMAD6, SMC1B, SMC6, SMCO4, SMCP, SMIM1, SMIM2, SMIM21, SMIM23, SMIM9, SMPD2, SNTG2, SOD3, SOFU1, SOHLH2, SOX17, SOX18, SOX30, SP7, SPA17, SPAAR, SPACA1, SPACA3, SPACA4, SPACA7, SPAG17, SPAG4, SPAG6, SPAM1, SPANXA1, SPANXA2, SPANXB1, SPANXC, SPANXD, SPANXN1, SPANXN2, SPANXN3, SPANXN4, SPANXN5, SPATA1, SPATA12, SPATA16, SPATA17, SPATA18, SPATA19, SPATA20, SPATA21, SPATA22, SPATA24, SPATA25, SPATA3, SPATA31A1, SPATA31A3, SPATA31A5, SPATA31A6, SPATA31A7, SPATA31C1, SPATA31C2, SPATA31D1, SPATA31D3, SPATA31D4, SPATA31E1, SPATA31F1, SPATA31F3, SPATA31G1, SPATA31H1, SPATA32, SPATA33, SPATA4, SPATA45, SPATA46, SPATA6, SPATA6L, SPATA9, SPATC1, SPATS1, SPDYA, SPDYC, SPDYE1, SPDYE16, SPDYE2, SPDYE2B, SPDYE3, SPDYE4, SPDYE5, SPDYE6, SPEM1, SPEM2, SPEM3, SPESP1, SPINK2, SPMAP1, SPMAP2, SPMAP2L, SPMIP10, SPMIP11, SPMIP2, SPMIP3, SPMIP4, SPMIP5, SPMIP7, SPMIP8, SPMIP9, SPO11, SPPL2C, SPRTN, SPRY1, SPZ1, SRPX, SRRM5, SSMEM1, SSUH2, SSX1, SSX2, SSX2B, SSX3, SSX5, SSX7, ST6GALNAC1, ST7L, STAB1, STARD6, STK31, STK33, STKLD1, STMND1, STN1, STPG1, STPG2, STPG3, STRA8, STRBP, SUCLG1, SULT6B1, SUN3, SUN5, SWI5, SWT1, SYCE1L, SYCE2, SYCE3, SYCP1, SYCP2, SYCP2L, SYCP3, SYNE2, SYNGR4, SYPL1, SYTL4, TAAR2, TAF1L, TAF7L, TAFA3, TAS1R1, TAS2R1, TAS2R38, TBATA, TBC1D21, TBC1D28, TBC1D3B, TBC1D3F, TBC1D3I, TBCCD1, TBL2, TBPL2, TBX1, TBX10, TBX22, TCF15, TCF23, TCF24, TCL1B, TCN2, TCP10L, TCP11, TDRD1, TDRD10, TDRD12, TDRD15, TDRD5, TDRD6, TEAD2, TEDDM1, TEKT1, TEKT2, TEKT3, TEKT4, TEKT5, TEKTL1, TENT5C, TENT5D, TERB1, TERB2, TERT, TESMIN, TEX101, TEX11, TEX12, TEX13A, TEX13B, TEX13C, TEX13D, TEX14, TEX15, TEX19, TEX22, TEX261, TEX264, TEX28, TEX30, TEX35, TEX36, TEX38, TEX44, TEX46, TEX47, TEX48, TEX50, TEX51, TEX52, TEX53, TEX55, TFAM, TFDP3, TFF3, TGIF2LX, TGIF2LY, TGM7, THUMPD3, TIE1, TIGD4, TIMD4, TIMP3, TJP2, TJP3, TKTL1, TKTL2, TLE6, TLE7, TLR3, TLX2, TM4SF20, TMBIM4, TMC5, TMCO2, TMCO5A, TMEM120A, TMEM135, TMEM139, TMEM150A, TMEM185B, TMEM190, TMEM191B, TMEM191C, TMEM202, TMEM210, TMEM217, TMEM225, TMEM225B, TMEM232, TMEM236, TMEM239, TMEM253, TMEM270, TMEM31, TMEM37, TMEM38B, TMEM53, TMEM67, TMEM72, TMEM88, TMEM89, TMEM95, TMPRSS12, TMPRSS15, TMPRSS7, TNIP2, TNNI3, TNP1, TNP2, TOE1, TOMM20L, TOPAZ1, TP53I13, TP53I3, TP53TG3, TP53TG3D, TPD52L3, TPO, TPPP2, TPRX1, TPTE, TPTE2, TRARG1, TREH, TRIM24, TRIM31, TRIM40, TRIM42, TRIM43, TRIM49, TRIM49C, TRIM50, TRIM51, TRIM6, TRIM60, TRIM61, TRIM71, TRIML1, TRIML2, TRMT10A, TRPC5OS, TRPC7, TRPM5, TRPT1, TSACC, TSBP1, TSGA10, TSGA10IP, TSGA13, TSHZ2, TSKS, TSKU, TSLP, TSPAN1, TSPAN16, TSPAN6, TSPEAR, TSPY1, TSPY10, TSPY2, TSPY3, TSPY4, TSPY8, TSPYL6, TSSK1B, TSSK3, TSSK4, TSSK6, TTC12, TTC16, TTC21A, TTC23L, TTC29, TTC34, TTC39A, TTK, TTLL10, TTLL13, TTLL2, TTLL5, TTLL6, TTLL8, TUBA3C, TUBA3D, TUBA3E, TUBAL3, TUBB8, TUBB8B, TUBG1, TULP2, TXNDC2, TXNDC8, TXNRD3, TYSND1, UAP1, UBE2L5, UBE2U, UBL4B, UBN1, UBQLN3, UBQLNL, UBXN10, UBXN8, UGT3A1, ULBP3, ULK4, UMODL1, UQCC5, URAD, USH2A, USHBP1, USP26, USP29, USP37, USP44, USP50, USP6, UTF1, UTS2B, UTS2R, UVSSA, VASH2, VCX, VCX2, VCX3A, VCX3B, VCY, VCY1B, VN1R2, VN1R3, VN1R4, VN1R5, VRK3, VRTN, VSIG10, VSX2, VWA3B, VWA5B1, VWF, WBP2NL, WDR31, WDR38, WDR53, WDR62, WDR64, WDR87, WDR88, WDR90, WDR93, WFDC11, WFDC6, WFDC8, WNK3, WNT8B, WT1, XAGE1A, XAGE3, XAGE5, XKR3, XKR6, XKR9, XPNPEP3, XPR1, XRRA1, YBEY, YBX2, YES1, YIPF2, ZAN, ZAR1, ZAR1L, ZBTB20, ZBTB32, ZBTB39, ZBTB42, ZC2HC1B, ZC2HC1C, ZC3H11B, ZC3H11D, ZC3H14, ZCCHC13, ZCWPW1, ZCWPW2, ZDHHC23, ZFAND4, ZFAND6, ZFP42, ZIM2, ZIM3, ZMYND10, ZMYND12, ZMYND15, ZNF117, ZNF124, ZNF165, ZNF19, ZNF20, ZNF200, ZNF208, ZNF257, ZNF311, ZNF35, ZNF366, ZNF396, ZNF433, ZNF44, ZNF473, ZNF474, ZNF479, ZNF487, ZNF492, ZNF518A, ZNF541, ZNF546, ZNF560, ZNF563, ZNF572, ZNF573, ZNF578, ZNF597, ZNF628, ZNF648, ZNF676, ZNF677, ZNF679, ZNF683, ZNF689, ZNF69, ZNF697, ZNF705A, ZNF705B, ZNF705D, ZNF705G, ZNF716, ZNF723, ZNF728, ZNF729, ZNF730, ZNF735, ZNF805, ZNF829, ZNF839, ZNF85, ZNF850, ZNF878, ZNF98, ZNF99, ZNHIT2, ZNRF2, ZNRF4, ZP1, ZPBP, ZPBP2, ZSCAN2, ZSCAN29, ZSCAN5A, ZSCAN5B, ZSCAN5C, ZSWIM2, ZYG11A
